Paper: PMC3164287
Gene lists read by software from the paper's tables and supplementary files (Rummagene). Names were converted to human gene symbols, whatever the organism studied; row order is not kept.

Column: v1.xml-Table_3-Gene
Genes (5): IL23R, ICOSLG, STAT3, IL12B, CCR6

Column: v1.xml-Table_4-Gene
Genes (7): CCNY, PTPN2, TNFSF15, TNFRSF6B, HLA-DRA, PTPN22, MST1

Column: v1.xml-Table_5-Gene
Genes (11): PTPN2, HLA-DRA, ZNF365, MST1, PTPN22, NOD2, CCNY, PSMG1, EMSY, IL23R, IRGM
